Paper: PMC12711199 (part 5 of 5)
Source: Rummagene, which extracts columns of genes from supplementary tables. Genes are given as human symbols even where the study used another organism, and not in the table's order.

Column: elife-101619-supp1.xlsx-Table_E-Unnamed_2
Genes (10): C19orf53 CTU1 ELOB MAGOH MICOS13 MRPL54 NDUFA11 PET100 RFXANK SRSF3

Column: elife-101619-supp1.xlsx-Table_E-Unnamed_3
Genes (10): ATP5PB CLK2 NDC1 NOL11 PDE12 PDLIM4 R3HCC1 SLC25A24 USP20 ZNF692

Column: elife-101619-supp1.xlsx-Table_E-Unnamed_4
Genes (10): ACADM DDAH1 GBA3 GIPC2 KL MAP7 MOB3B SLC1A1 SPATA18 WDR72

Column: elife-101619-supp1.xlsx-Table_E-Unnamed_5
Genes (10): ASF1B BIRC5 CDC20 NUSAP1 PBK PTTG1 TK1 TOP2A TPX2 UBE2C

Column: elife-101619-supp1.xlsx-Table_E-Unnamed_6
Genes (10): BIRC5 CCNB1 CDC20 CDCA5 CDCA8 CDK1 KIFC1 TOP2A TPX2 ZWINT

Column: elife-101619-supp1.xlsx-Table_E-Unnamed_7
Genes (10): BUB1 BUB1B CCNA2 DLGAP5 HJURP KIF4A KPNA2 NCAPG PRC1 TPX2

Column: elife-101619-supp1.xlsx-Table_E-Unnamed_8
Genes (10): ACTA2 AOC3 CD14 FGG FSTL3 MSR1 PDLIM3 SMAD7 SNAI1 SOD3

Column: elife-101619-supp1.xlsx-Table_E-Unnamed_9
Genes (10): ARHGEF17 DCTN1 FOXJ2 KDM2A MIDEAS MTCL2 SBF1 TMEM127 UTP14C WNK1

Column: elife-101619-supp1.xlsx-Table_E-Unnamed_10
Genes (10): BIRC6 JMJD1C LTN1 MKLN1 NFAT5 PHC3 RIF1 RNF169 SMG1 XRN1

Column: elife-101619-supp1.xlsx-Table_E-Unnamed_11
Genes (10): DNAJC9 INO80E NOAZFP NUP58 ORC2 PRPF39 SRSF6 STEEP1 SUGP1 ZNF550

Column: elife-101619-supp1.xlsx-Table_E-Unnamed_12
Genes (10): ACVR1 BEX4 CMTM3 EDNRA GJA1 HTRA3 NCLN NRP1 RAI14 VCAN

Column: elife-101619-supp1.xlsx-Table_E-Unnamed_13
Genes (10): CD47 DERA GGCT PSMB8 RAB34 RTP4 SH2D3A SNAI1 TRIM21 VAMP8

Column: elife-101619-supp1.xlsx-Table_E-Unnamed_14
Genes (8): CCL4 CD2 CD3D CD3E ELAPOR1 GZMA NCOR2 NKG7

Column: elife-101619-supp1.xlsx-Table_H-Table_H
Genes (175): AAAS ABRAXAS1 ABRAXAS2 AKAP8 AKAP8L ANKLE2 ANKRD53 ARHGEF10 AURKA AURKB AURKC BANF1 BCCIP BECN1 BIRC5 BOD1 BUB3 CCDC61 CCNB1 CDC20 CDC23 CDCA5 CDCA8 CDT1 CENPC CENPE CENPK CEP192 CEP55 CHAMP1 CHEK2 CHMP1A CHMP1B CHMP2A CHMP2B CHMP3 CHMP4A CHMP4B CHMP4C CHMP5 CHMP6 CHMP7 CHTF8 CLASP1 CLASP2 CTDP1 CUL3 DCTN2 DIS3L2 DLGAP5 DSCC1 DSN1 EML3 EML4 EPS8 ESCO1 ESCO2 ESPL1 FGF8 FLNA GOLGA2 HASPIN HOXA13 INCENP INO80 KATNB1 KIF11 KIF14 KIF18A KIF18B KIF22 KIF23 KIF25 KIF2A KIF2C KIF3B KIF4A KIF4B KIFC1 KIFC2 KLHDC8B KLHL22 KMT5A KNSTRN KNTC1 KPNB1 LSM14A MAD1L1 MAD2L1 MAP10 MAP9 MAPRE1 MAU2 MIS12 MISP MYBL2 MZT1 NAA50 NCAPD2 NCAPD3 NCAPG NCAPG2 NCAPH NCAPH2 NDC80 NDE1 NDEL1 NEK2 NEUROG1 NIPBL NSL1 NUDC NUF2 NUP62 NUSAP1 OFD1 PDCD6IP PDS5A PDS5B PHF13 PIBF1 PINX1 PLK1 POGZ POLDIP2 PPP2R1A PPP2R2D PRC1 PSRC1 RAB11A RACGAP1 RAN RB1 RCC1 REEP3 REEP4 RHOA RMDN1 RPL24 RRS1 SEH1L SGO1 SGO2 SIRT2 SIRT7 SMC1A SMC2 SMC3 SMC4 SMPD3 SPAG5 SPAST SPDL1 SPICE1 STAG1 STAG2 TASOR TENT4A TEX14 TOGARAM1 TOGARAM2 TPX2 TTN TUBG1 TUBG2 UBE2C UBE2I UBE2S USP16 VPS4A VPS4B WRAP73 ZNF207 ZW10 ZWINT
